Paper: PMC11684132
Source: Rummagene, which extracts columns of genes from supplementary tables. Genes are given as human symbols even where the study used another organism, and not in the table's order.

Column: 12864_2024_Article_11165.nxml-Table_1-Genes
Genes (6): ADGRG6 PARM1 ADCYAP1R1 LBR OXCT1 UQCRFS1

Column: 12864_2024_Article_11165.nxml-Table_2-Gene
Genes (40): HNRNPU DCBLD2 SLC5A5 TBC1D16 ADGRG6 FGF8 SETX GSK3B FHL5 MCRIP1 FRMD7 CABP5 GAL3ST2 BTD ARHGDIA C8A RPL37 SLC15A1 RNF168 FKBP5 CCDC110 ADCYAP1R1 KRT5 CALB2 TAF7L PPP1R27 MDH1 P4HB AQP4 DNAJB6 C2orf81 GCNT4 CD1B KLHL17 RAP2C INSYN2A TESC RAD18 IRAK4 MBNL3

Column: 12864_2024_11165_MOESM1_ESM.xlsx-FVC-Unnamed_5
Genes (27): UQCRFS1 AKAP6 LRBA SMIM21 CALB2 SPO11 EDA TBC1D16 GPC5 MIER3 FKBP5 ADGRG6 SRGN ANAPC5 CELSR1 SERTAD2 LIG4 ACAP2 FGF14 TENM2 TRAT1 PHB1 GPBP1L1 ADCYAP1R1 TBCD LBR REG3G

Column: 12864_2024_11165_MOESM1_ESM.xlsx-FEV1FVC-Unnamed_5
Genes (19): CDYL2 CMC1 GHITM SEC24B MAST3 PRRT4 TIMM17A TPM2 DAB2 BIN1 NELL1 PLEKHG6 CCDC110 CA9 RORB PLCB1 TMOD1 IQCN C12orf42

Column: 12864_2024_11165_MOESM2_ESM.xlsx-FEV1_VEGAS_Results-Table_S3_Nominal_significant_genes_of_pulmonary_function_from_gene-based_analysis_by_using_VEGAS2_tool_FEV1
Genes (582): NKX2-1 UNC45B DDX53 MAPT ARFGEF1 TMEM253 TNIP1 SPDYE3 TLR8 KATNIP AGR2 SLCO1A2 DDX50 ANGPTL8 SNX30 SEC23IP CCER1 MCEMP1 CSTF2T TBPL1 MAX OSGEP MRPL38 CABP5 ZDHHC8 PLEKHF2 FPR2 MBIP ANGPT1 ZNF728 MS4A14 PNLIPRP2 FABP7 GALNT12 RAPGEF1 CCDC175 ATRX UHRF2 TBC1D16 HSPA2 SLC6A7 TOP3B AHSA1 PHYHD1 PRSS37 INIP MRPL16 INSYN2A MBNL3 NAMPT TAS2R19 ADCYAP1R1 UFL1 CDH5 SYPL1 KDM4B FBXW8 SEL1L NKX1-2 CBLL1 PTGIS AKAP9 GLS2 TM7SF3 TPD52L3 SHLD1 SF3B3 CLN3 BATF FASTK ADRM1 INTS4 ST3GAL2 ATXN2L ALPK2 TAF4B NPEPL1 KRT80 CXorf38 OR5D18 FZD2 PSMC1 SETX RIMKLB ACR SRSF2 CD19 MCU ORM2 L3HYPDH CDKL3 NOX4 RAET1E SH2B1 RHOJ DNAJC25-GNG10 TAF7L FSCN1 PRTG PCNX3 TNRC6B TESC PRG2 ABHD17C FGF8 TTI2 PUS7L SLC8A3 KRT5 NAA16 COG4 PHOSPHO1 AGAP3 ATP2A1 PPIC MS4A12 NDUFAF8 PIF1 STAM MEPCE CABLES2 CMIP LOXL1 MESP1 FGFR1OP2 ASB10 CSTF3 PRR4 TTC1 TAS2R14 ATP6V0A2 TRMT2A FBXO27 CCNP AKR1C3 PCDH11X PCSK6 NAGS RGL4 MANEA FRMD7 RABEP2 HNRNPH1 CA11 SOD1 TBCEL TPGS2 CRISPLD1 SERGEF TMEM26 NTSR1 SACK1F CARD8 TENM2 OR51M1 CTC1 CYSLTR1 TVP23C-CDRT4 VCP LAMA5 TMEM121 SSPN USP7 HECA OR4C16 SAAL1 EIF3H PRKCSH GAS7 SUPT3H DDX19A SCAF4 DAGLB DSCAML1 DAAM1 OSER1 ATP5PF SIGLEC10 BTNL2 MAGT1 CYYR1 SRPX2 UBAC1 SPIRE1 SNRPA FHL5 FKBP5 RPL39 FN3KRP CD36 JAML SLC26A4 P2RY10 PYROXD1 C9orf57 RCBTB2 WDR27 RBMXL2 MMP28 ATF1 POLDIP3 FBH1 CLMN OVOL2 FAM177A1 LYZL6 MPZL3 DCPH1 ZNF547 DCLRE1A SYT12 CHRNA3 MYADM VWF ZCWPW1 BMP15 OR4C46 KICS2 SLC5A3 RBBP7 KAT5 FEM1B PLXNB2 UBE3C AKAP6 SLC9A6 TNNT1 PTPRJ CALB2 MRPS6 GPR137C TFB1M BTBD16 GK STX3 PPP2R3C ADAM8 UBR7 TNNI3 CILP SPTLC1 CHRNA5 MED31 CBLL2 ZNF138 SRPX FGFBP3 DPF1 LRRCC1 RAP2C SLC8B1 RASEF GDF15 STK26 F9 AGAP5 RPL18 HEY1 PPM1F DRP2 ARHGEF40 LSM8 NRCAM FBXL18 APLP1 KLK15 CTNNBL1 DTWD1 MPZL2 TXNDC8 ZNF844 CCDC68 TRAPPC4 CHAMP1 MCF2 LY96 KCTD12 ENTPD8 NHLRC2 ANPEP KCNJ15 BRD3 GNGT2 LAMA2 RUFY1 SLC38A10 SYN1 CIDEB RWDD2A MTG2 TXNDC17 ELK1 GPR135 ACHE PIP4K2B MCMBP SPTY2D1 ZNF132 INTS13 METAP2 CHRNB1 ENHO TXLNG WDR93 GOLM1 TGFB1I1 UPF3A GNG10 FUBP3 KLRF1 KLRC4 TRPV6 PCGF2 AKAP8L HUWE1 TAF9B PILRB SGF29 SLC15A1 OR52D1 FAM78A REV3L SLC12A1 TVP23C SOCS6 SLC22A2 SIVA1 PVR ITPRIPL2 HYKK ANGEL1 METTL23 VCX2 FNTB ACTB IL17A DOCK2 GOT2 HDGFL1 LRRC25 FOLH1 RANBP1 IL33 JAK3 GJB2 NYAP1 SCAMP5 PGK1 GCGR EIF4A3 ATP7A AGR3 PPP2R2B PILRA IZUMO3 GRIA3 RAB4B NIPAL4 ZSWIM8 HIPK3 TMEM67 SRGN PMEPA1 ZNF273 OR4A15 RGS9BP DLL4 TTC9 PSAT1 CHAC1 AQP9 CPED1 BPIFB6 MAP3K11 CYP19A1 MISFA RRAD ZNF729 CEP131 LARP4 SRRT SH2B2 RB1 SULT1A1 TMEM255A SOX30 COIL ATP5MJ MIP SPACA6 HSF2BP PPP1R27 APOBR TEPSIN IFI27 MAK16 CTU1 SPHK2 DCX DOCK1 CPVL RAP2A OR52H1 TAS2R13 MEP1A SH2D1A NBEA ZBTB4 UBE2B SLC43A3 SLC25A45 UXT FZD4 HCST SAA4 TMEM248 RP1 RTN2 TMEM71 BPIFA3 GPR108 RPL18A AKT1 RGS6 PRMT2IP IL13RA2 SNX2 CDK5RAP2 SQSTM1 DIP2B TAS2R7 KLRK1 ELF5 ZNF680 MMP26 PRPS1 DYNC1I1 B3GNT3 RBM19 IL31 CLVS2 HAVCR1 NOTUM MIA EMSY CAT TCF12 TCTN2 ZHX1-C8orf76 PCF11 ANKRD27 MPST AP3S2 ESPL1 VASH1 C11orf24 INA ODAD3 LPAR6 CHAT RPS21 RBBP8 JMJD6 PGF AQP4 GDF6 HLA-DRB5 IRAK4 TANGO2 PITPNM1 ADGRG6 PHAF1 OR4C13 PTPRH STPG3 MCRIP1 SLC5A5 SORBS1 GABPA ZHX1 FBXW10B STEEP1 ZNF613 TYROBP FAM241B STK3 HECW1 LATS2 ERO1A FUT3 TRAPPC9 FAM181A TMEM244 SLC18A3 NFKBID PAN3 LIF ARHGDIA TXNDC16 PCSK7 TUFM OR5AR1 PDIA4 CLEC1A CD300E CSTF1 DOCK6 MGME1 RPLP1 SLC35G6 PRRG1 TMC3 OR5F1 OR4A16 ARPIN-AP3S2 TM9SF1 COLGALT1 CEP128 JKAMP SNRPD2 APLN TPH1 XKRX PSG1 HTATSF1 SPMIP8 ZDHHC22 IL27 ZNF707 ZNF341 GRIN3A TIMM9 PTTG1 RECQL PSMB3 CLIC6 PITPNM3 PWWP3B OR4C12 PRH2 MTRES1 FCER2 HELZ SLC16A5 P4HB MYADML2 NLRP13 PCBP2 TRIM16 GML TTR HM13 XAF1 B4GALT6 AEBP2 SNX5 STOML1 S100G PPP2R5B RLIM SULT1A2 CORO2A KCTD1 DLG4 GUCY2F TBX21 NCAM2 LDAF1 PSG6 CYP51A1 TTYH2 MRNIP FBLL1 MTAP ATOSA ELOC MS4A5 BRSK1 DNAJB6 TPK1 SACK1E PIM1

Column: 12864_2024_11165_MOESM2_ESM.xlsx-FVC_VEGAS_Results-Table_S3_Nominal_significant_genes_of_pulmonary_function_from_gene-based_analysis_by_using_VEGAS2_tool_FVC
Genes (586): IZUMO2 NDUFA8 CENPP SMLR1 WASHC2C HAVCR2 POP4 ZNF784 FASTK NIPSNAP3A FUT3 F9 VPS37A IL27 ZNF317 TTYH2 SLC6A7 MOSPD3 TCF12 MARK2 OSGEP SLC25A45 OR52D1 PRTG CLIC6 HEATR9 SOCS6 UEVLD OOSP2 SNX2 ZNF446 MYADML2 PRR4 TRIM22 SLC9A6 TOM1L1 NDUFB2 PANK3 MIP ELK1 FRMD8 SETD4 ITGA3 GLS2 GLYAT PGF TNNT1 CXorf38 RAET1E PRH1 LSM8 GDF15 FCER2 CASP7 MMP28 GNGT2 SLC25A48 NLRP11 LAMA2 ZNF547 IL6 ATXN2L PCBP2 SHC3 LMO1 NKX2-1 MESP2 KRT5 ITGB1BP2 PRSS37 OR5M10 PGS1 ANGPT1 MTAP TAS2R20 SLC18A3 TESC BBS9 UBE2B OOEP TIMELESS OMD PDE7B RGS6 GPR135 MCRIP1 MASTL CREB5 TAS2R19 ZNF707 ESPL1 SLC43A3 TMEM102 TYROBP GPR137C CHCHD10 CACNA1I LCN9 INPPL1 PTPRH OR4A16 SLC9D1 PPP2R2B TAS2R7 DSCAM DCUN1D2 TXNDC5 SLK SAA4 ZSWIM8 HPD MBNL3 ADAP2 DDX21 NIPSNAP3B RP1 CFAP298 F10 HM13 CCDC175 SSH3 OR9G9 KAT5 TMED7-TICAM2 FBXL18 HERC4 TMEM244 STRN3 SNX24 PPP2R3C ZNF836 METTL23 AKAP8L FGFR2 NFKBID FBXO39 BRSK1 FUBP3 RNASEH2C SLFN13 ABAT RPS16 FBXO27 SULT1A1 TFB1M GK PIM1 JKAMP SMIM18 MMP26 TAF7L SYPL1 LILRB5 LILRA6 KCTD1 OR52H1 PAK4 PITPNM3 GSDME ZBTB4 TCEA1 TAS2R10 CSTF1 LYRM7 MRRF SIVA1 SLC8A2 GADD45G SYT3 COL9A1 HDGFL1 CCDC40 TULP1 CEMIP GJB2 ADCYAP1R1 ZNF677 CALCR PTPRJ COX11 INSYN2A LATS2 CLN3 SESN1 OR5F1 TTC9 SPTY2D1 BTNL2 MISFA KRTAP24-1 TLR8 AQP9 ADAM8 SACK1E FAM177A1 CACNG7 MRPL15 SLIT3 TOMM40 SPHK2 JMJD6 GAA PIF1 CAT TPRN UPRT RBAK-RBAKDN NRCAM ZNF219 OR5D18 MS4A6E KRT80 PSMB3 GAS2L2 CLDN20 ELF5 PTGIS OCRL CFP EIF4E1B JAML FBH1 RAP2C TMEM243 ATF1 OR8H2 DTWD1 PHYHD1 LYZL6 LY86 TBX21 ST3GAL1 TBC1D22B CYB561 TMEM255B TTC1 ZNF584 COX8A LONRF3 NOS2 DPF2 PCSK7 AQP4 TMEM253 TMEM248 TPK1 TMEM94 RIBC1 FKBP5 SPTLC1 RBBP8 SCIN ZNF700 TNIP1 COL4A2 UBE3C MESP1 AGAP5 SLC6A15 SETX OR4C16 SLC22A2 AGR2 MAPT USP45 ADGRG6 TMED7 POLDIP3 ACSBG2 OSBPL1A HUWE1 OR5AR1 RGS20 RGL4 HCCS RAP2A SLC5A5 ATP7A NDUFAF4 OGA TBC1D16 DDO SEL1L UXT TXNDC8 SH2D1A HSPA12A PRH2 IPPK HLA-DRB5 DRP2 KCNK7 FKBP6 SLC15A1 PRG2 SPIRE1 GOLGA2 TAS2R14 MCF2 ANXA13 MRPS6 GON7 ZBTB33 LY96 TAS2R13 TAS2R31 NBEA TNRC6C FRMPD1 METTL24 PWWP3B NLRP13 TAS2R42 NCR2 P4HB KSR1 COL23A1 ETS1 SCAF4 ACHE TNFSF13 GRIP1 TUBGCP2 CSTF2T CIMIP2A NRDE2 SUPT3H JAK3 ZDHHC15 LLGL2 KIAA1755 BOD1L2 MANEA XPO7 AKAP13 CRABP1 FOXE1 NPLOC4 PGBDF SIPA1 TNNI3 SERGEF ZNF324B TUFM CABP5 DNMT1 CBR1 OR4C46 ANO6 MAP3K11 MED13 CLVS2 BRAF TRMO ZXDA GOT2 COX5A MYO5A OGN PHOSPHO1 OR9G1 DMTF1 PEX11A ARHGDIA CALN1 ZNF433 OR10P1 BRD3 TAS2R50 PPCDC AGR3 WDR93 OR51B5 FHL5 AQR LIF CABLES2 CHRNA3 FZD10 INTS13 FGF8 RAPGEF1 HCST PLEKHF2 ECM2 ETV1 TMEM255A OPLAH NOC4L KCNIP2 SNURF CLEC1A CYB5R2 ZNF341 TENM2 LILRB3 RLIM TVP23C-CDRT4 TRIM6 BPIFB6 EIF3H SEC23IP AKAP9 SNAPC2 DDX50 SLC16A5 CARD8 WDR59 AHSA1 ADGRG3 FEM1C CYP19A1 CHMP4A PRRG1 PITPNM1 SLC22A17 SCYL1 ATP5PF SHLD1 UFL1 C22orf15 BRD3OS TTF1 NPEPL1 YME1L1 GSC FAM204A ACE TSSK1B KCNE1 SRGN IL2RA MYADM ZBTB42 ZNF70 OR8U3 HPS6 IL31 SOD1 KHDC1L ITPRIPL2 RUFY1 BATF RBM19 BTBD16 CORO1B ENDOU RBAK STPG3 FBXW8 GRIN3A DCPH1 TOR4A CALB2 MAPK14 POLR3F DNAJB6 SNRPD2 LRRC25 JAM2 PSMC1 MZB1 TRAPPC2L PSMA4 FZD4 MCMBP DAAM1 ETV6 SLC35F4 STK26 BMP15 ASPN HYKK FAM171A1 RPL18A WIPI2 ZNF324 APOBR PSMA6 SLC14A2 UBR7 NRF1 RNF152 XAF1 RRAD TRIM50 ZFYVE27 SP7 APLP1 TAMALIN LAMTOR4 CRISPLD1 PPIC COPS2 RB1 SGF29 EIF4A3 ASPHD2 SCAMP5 ACADVL PDK2 ARHGEF40 VCX2 PTBP3 SFRP5 NHLRC2 FAM111A TMEM121 FOLR2 AKT1 DCAF5 LARP4 SULT1A2 NKX1-2 TXNDC16 WTIP CD300E SH2B1 FHIP1B MS4A3 TRAPPC4 GABPA NPM3 ADSS1 ABRACL KRT6C STAM TMC3 FOLH1 OR4C15 CHP1 ARMH3 FRMD7 PPP1R27 NOL8 SIRT1 TCP10L UBAC1 OR4C12 SLC38A10 HAVCR1 FBLL1 RPL39 ZNF292 IRAK4 NOTUM IQGAP1 RCOR2 ACR ABCB5 ZNF132 MYO3A OCM CAPZA2 MS4A10 DOK2 ANGPTL8 L3HYPDH FSCN1 DRG1 XYLT1 OR4C13 TXN PSMD9 TSPAN14 CDKL3 SPPL3 PUS7L MMGT1 EPB41L2 SAGE1 INA DCLRE1A ZNF567 STEEP1 CSTF3 GPR174 ZNF706 YTHDC2 NOTCH3 RAPGEF3 OR51M1 DPM2 HIPK3 VWA8 TGFB1I1

Column: 12864_2024_11165_MOESM2_ESM.xlsx-FEV1FVC_VEGAS_Results-Table_S3_Nominal_significant_genes_of_pulmonary_function_from_gene-based_analysis_by_using_VEGAS2_tool_FEV1_FVC
Genes (287): LRRTM1 ALG3 TTC33 EDAR GPR171 FAM20B CXCR1 MOBP CASP8 ARL6 ARL8A ATP6V1G3 RCSD1 PHOSPHO2-KLHL23 TPR LIMS1 CNPPD1 PMF1-BGLAP CDKL2 ZNF148 RNPEP CNOT6L S100A1 PCGF1 SH3GLB1 SEC62 S100A13 LRRC71 CAMK2N1 TDRD10 CTNNA2 OSTN AQP12A SFPQ TRMT13 SPTBN1 ZNF684 IL38 HNRNPU DEPDC1 NOC2L TOP2B CHCHD4 TBX19 GCNT4 RANBP2 MED8 DDX20 PMF1 EXO5 HOXD13 CALM2 MIA3 LRRC38 EHBP1 XCL1 DPH2 SREK1IP1 CDC20 HOPX POLR1A FCRL4 USP17L15 PYCR2 CCDC138 MAP4K3 SAMD7 RNF223 SFT2D2 PAQR6 S100A6 PTCD3 CD1A NCOA1 CRYBG3 INKA2 NT5C1A COL5A2 SPSB4 HEYL SIDT1 DCBLD2 NFIA CDC42EP3 PTPRF GPR149 OMA1 CCK CD1B SLC10A4 FRAS1 RRH KLHL17 DLG1 LRRC34 PAX3 KANK4 GCC2 MRPL1 MPL SASS6 HOXD3 TRAK2 OSGEPL1 SH2D1B NMNAT1 ANXA10 TMEM43 IL12RB2 LIMD1 EIF5B HERC3 MAN1C1 GGPS1 REG1B SPICE1 SHE GNRHR CLDN18 LIN9 ARHGAP29 RTKN MYSM1 MDH1 SLC67A2 TMPRSS11E DUSP23 KLHL30 PEAR1 CD8A GCLM ITGAV RNF168 ILF2 GNG5 PRR23C BCL11A CD1C SP9 XPR1 ARTN S100A7 TTC32 GPR155 SLC71A1 CWC22 C7 RAD18 DCTN1 SLC6A11 SLC16A14 TENT5C CASQ2 BTD XPC ACKR3 MAGI3 AFM FOXI3 CDKL4 UGT8 SP3 HACL1 HTRA2 FLACC1 C2orf76 MYLK C2orf81 IRS1 SCRN3 WFS1 ZC3H12A ZNF683 MRPL37 CARD6 ZEB2 SPC25 IGSF8 DNAI3 CIRSR RHOBTB3 CYP1B1 SZT2 DMAP1 TXNDC9 NR1I2 C8A ZCCHC4 GSK3B KCNA2 DIMT1 CSF1 UTP11 NPR1 GAL3ST2 SOWAHB ALDH1L1 EIF2B5 S100A16 SMG5 SLC4A5 GAR1 WDR35 COLQ ST3GAL3 GUF1 TMEM131L TAF1B CD1E PMS1 VWA5B2 FGR CAMK2N2 RPL37 S100A14 ARHGEF11 RSAD2 D2HGDH SULT1C2 CLK1 SGO1 FAM171B DBI SNAPIN GNPDA2 IL36B ELOVL1 RPF1 FHAD1 GPR156 ODR4 ST3GAL6 SLC35A3 STRADB RSRC1 CCDC110 SMARCAL1 EIF4E2 PTGER4 SHISAL2B PLSCR2 UGT3A2 SLITRK3 INO80D LCE1E ZGRF1 BMPR1B ARID4B TMEM182 IPO13 LRIF1 ACBD3 VEPH1 CPOX DBR1 MATN3 PRKAA1 DDX60 LCE1C CCT3 HYI LMCD1 MELTF ZBTB18 TMEM79 AGRN CIMIP5 PPFIA4 ST3GAL5 ANKRD31 MAP3K20 HOXD4 RSRP1 CMC1 SLC60A1 CCNL1 WDPCP C1orf53 KDM4A SP140 CKAP2L C2orf80 ZCWPW2 WDR54 PARD3B LSM3 ATL2
